Gene lists read by software from the paper's tables and supplementary files (Rummagene). Names were converted to human gene symbols, whatever the organism studied; row order is not kept.

Genes (38): ADRA2A, ADRB2, AGTR1, APBB1, APOE, ARRB1, CNR1, CREB3, CREBBP, D2HGDH, DRD5, HSD11B1, HSD17B3, HTT, LIPE, LPL, MAPT, MARK2, NOS1, NR1H3, PCDH9, PDK4, PGR, POMC, PPARD, PPARG, PYGL, RASD1, ROCK2, RTN1, SCARB1, SCNN1A, SCNN1B, SCNN1G, SGK1, SGPL1, YWHAB, ZFYVE27
Column: 41398_2018_348_MOESM3_ESM.docx-8-Gene_abbreviation
Caption: the genome-wide epigenetic analysis to 3 groups of placental tissue per sex/genotype combination (Table **S1**)  Supplemental Tables

Genes (40): ADAM12, ALKBH5, ARHGDIA, BIRC3, CLTRN, CNR1, CREBBP, CRIPTO, CYP11B1, DBP, DOT1L, ELAVL1, EPC1, ESR2, FGFR4, HLF, IFNG, KCNE3, MLLT3, MYF6, NCKAP1L, NLRP3, P2RY2, PPIF, PSMB10, PSMB8, PSMB9, ROCK2, SGK1, SLC12A2, SOX15, STAU1, TBC1D4, TEF, TNFRSF12A, TNFRSF13C, TNFSF12, TRPC1, TTN, YWHAB
Column: 41398_2018_348_MOESM3_ESM.docx-9-Upstream_regulator
Caption: the genome-wide epigenetic analysis to 3 groups of placental tissue per sex/genotype combination (Table **S1**)  Supplemental Tables

Genes (51): AP3M1, AP3S2, APBB2, APP, ATN1, ATXN1, BDNF, CACNA1D, CACNA2D1, CACNB1, CACNB2, CACNB3, CACNB4, CNR1, CNTF, CNTN1, CNTN4, CREBBP, DNAAF4, DRD3, GNAO1, GNAQ, GNG2, GNL1, GRIK3, GRIK4, GRIK5, GRIN2C, GRIN2D, HPCA, HTT, LSAMP, NPS, NPTXR, NR3C1, NRAS, OMG, OPRK1, PRND, PRNP, PRODH2, PROK2, SEZ6, SHANK2, SLC1A2, SPG11, SV2B, TGM6, TH, TNF, TRAF3
Column: 41398_2018_348_MOESM3_ESM.docx-11-Gene_abbreviation
Caption: the genome-wide epigenetic analysis to 3 groups of placental tissue per sex/genotype combination (Table **S1**)  Supplemental Tables

Genes (41): ACADS, ACOT11, ADM2, APOL2, DAD1, GCG, GCLC, GCLM, GLP1R, GLP2R, GRB10, GSS, HCRT, HNF4A, IGFBP2, LEP, MGST2, NADK, NMB, NPL, NR5A2, OGT, OXR1, PARP1, PPARG, PPY, PRKAA1, PRKAA2, PRKAB2, PRKG1, PRKG2, RAMP3, RANBP9, SLC2A12, SST, THRB, THRSP, TXN, UBC, VGF, YWHAE
Column: 41398_2018_348_MOESM3_ESM.docx-12-Gene_abbreviation
Caption: the genome-wide epigenetic analysis to 3 groups of placental tissue per sex/genotype combination (Table **S1**)  Supplemental Tables

Paper: PMC6336883
